Paper: PMC4488756
Source: Rummagene, which extracts columns of genes from supplementary tables. Genes are given as human symbols even where the study used another organism, and not in the table's order.

Column: Table2.CSV--ADRBK1
Caption: Click here for additional data file
Genes (259): FKBP5, LIMK2, CHD7, ANXA2, EPS15, CHST7, E2F6, PFKFB4, RCN1, ZNF286A, MTMR10, DCP2, USP53, MCFD2, NUP50, LHFPL2, SLC7A1, M6PR, NTS, CLDN12, FBN2, ANKRD50, APAF1, PDIA6, TOP1, HOOK2, HOXB4, INTS6, STK35, SYS1, NRGN, C3orf52, OXSR1, NEDD4, YES1, NEMP1, SEC23IP, TNPO1, TENT5A, PRDM1, SH3PXD2A, ELF2, CREBZF, CYBRD1, USP46, GLCE, BLCAP, PNMA8A, WBP2, ZNF655, GPBP1, PRDX3, HNRNPU, SEC14L1, NDUFA3, STX12, WBP4, ASXL1, EIF4EBP2, LPP, NUFIP2, ETNK1, ALDH1A2, HDAC7, RBM47, EBF1, ZNF697, MAP4K4, SPRING1, MTF1, FOXO4, CTSC, GOLPH3L, CIB2, CASP7, HSPA12A, TUSC2, LGALS8, AKAP12, TIA1, NFIX, TGIF1, SLC1A3, CPEB4, HS6ST2, PNRC2, HMGB2, BICD2, ADGRL2, FUT4, NT5DC3, RRAS2, ATP6V1E1, STARD3NL, SFRP1, UBL3, RBPMS2, ZC4H2, ERLIN2, MAP7D1, CHUK, SNX5, TRIB1, PPM1K, WHAMM, HSP90B1, KLHL5, OTUB1, GNPDA1, CIPC, PNMA1, FNBP1L, POM121C, TMEM131L, BET1, ZC3H12C, PRMT6, YOD1, NCBP1, NACC2, LAMP1, FOXK1, SPOPL, AMMECR1, GLYR1, TNFAIP3, CEP20, TLCD5, DUSP5, MYL12B, SAFB, PTGER4, NPEPPS, SATB2, DLX1, LPAR1, CPSF4, TJP1, CDC23, TXNRD1, SS18L2, COL4A1, GLS, FLNB, ZBTB34, CNN2, CILK1, TMEM263, GCNT2, ATP6V1B2, CDC40, CAB39, TPST1, BNIP3L, ELF4, DHRS11, MRPL50, MARCKSL1, IPPK, TRIOBP, RPIA, PKP4, CSNK1G1, RAB8B, VCP, PREB, RBL2, CFL2, STK4, ELOA, ATP11C, NUAK2, SGK1, PPP1CB, SMS, LBR, IRF1, NUAK1, TJP2, IDH1, ATXN7L3B, WDR37, IPO5, LIN28B, PDE4B, CMIP, FAM234B, VTI1B, C8orf58, CA2, CCND1, TRRAP, PKDCC, RPRD2, DDAH1, UVRAG, RBM25, SAFB2, ATRN, KHSRP, GXYLT1, FBXO11, ISCA2, SPRY2, CTDSPL, LRCH2, C12orf76, ZNF395, DCBLD2, SIRPA, TMED5, OBI1, PALS1, LASP1, RAI14, PRKCSH, C2orf69, WDR33, ALG6, FAM117B, ATP6V1C1, MAP3K20, MARCKS, CPOX, TMEM38B, THAP12, BCL9L, GJA1, ELL2, SNX27, DNAJC12, KMT5A, FAM107B, SNRPC, KCNK5, MDFIC, HMGN2, PAK2, MPP2, SMARCC1, TMEM109, PTP4A2, AUH, PLPBP, CFDP1, TMEM101, CCDC6, BTAF1, WTAP, NEK6, NEU1, VRK3, MIDN, MTMR9, ANKHD1, CEP63, NEK7, TMOD1, CCM2

Column: Table5.CSV--hgnc_symbol
Caption: Click here for additional data file
Genes (77): DUSP5, MIDN, TMEM38B, WBP4, TMOD1, PDE4B, GPBP1, NEK7, CYBRD1, FNBP1L, ANKHD1, STX12, MARCKS, DCBLD2, TGIF1, CTSC, RBM47, TMEM263, SGK1, MAP4K4, CILK1, ANKRD50, ZNF697, NTS, C12orf76, ATP6V1E1, ADGRL2, LGALS8, TENT5A, PNRC2, DNAJC12, YES1, WDR33, GNPDA1, AUH, CLDN12, FKBP5, BET1, UBL3, PPP1CB, CFDP1, CAB39, ATP6V1B2, NDUFA3, GOLPH3L, RPRD2, EBF1, LPAR1, SPRY2, ATXN7L3B, ERLIN2, KLHL5, TMEM101, IRF1, PKDCC, RAB8B, SPOPL, DCP2, TIA1, ELF2, TJP1, FOXO4, GJA1, BNIP3L, FBXO11, MARCKSL1, TNFAIP3, CPSF4, LRCH2, NFIX, MTMR10, PNMA1, TRIB1, FAM117B, MDFIC, TLCD5, TRIOBP

Column: Table6.CSV--LPAR1
Caption: Click here for additional data file
Genes (41): TNFAIP3, FOXO4, IRF1, GPBP1, TENT5A, TMEM263, RAB8B, SPRY2, UBL3, MARCKSL1, DCP2, AUH, CYBRD1, TRIB1, SGK1, ERLIN2, CLDN12, MTMR10, WBP4, DCBLD2, FBXO11, DUSP5, FAM117B, FKBP5, ZNF697, CAB39, PKDCC, RBM47, ANKHD1, MIDN, MAP4K4, PNRC2, NFIX, TRIOBP, YES1, EBF1, LRCH2, GJA1, MARCKS, FNBP1L, TJP1

Column: Table4.CSV--ABHD6
Caption: Click here for additional data file
Genes (452): ASGR1, RUSF1, UIMC1, CYSTM1, OPTN, ECHDC2, LGALS8, MTMR10, GSDME, ZNF559, NDUFA2, PNRC2, ATXN7L3B, TIMP1, CILK1, TLE4, RASSF9, GET1, NDUFA7, DMKN, CRABP1, PHKB, INTS4, NAT14, SH3KBP1, MT1F, MAP4K4, IFTAP, GNPAT, COL3A1, DHRS3, CTSK, PTGS2, ZSCAN16, SEC23A, SULF1, PPHLN1, DUSP5, ROMO1, DSC2, GABARAPL1, QPCT, B4GALNT4, TSPAN9, SH3GL2, EMP1, PAMR1, FAM117B, BLVRB, TRIOBP, GJA1, TFPI, BPHL, EPCAM, PSMB8, MRPL45, FTH1, ABLIM1, NELFCD, NDUFA3, ACYP2, FBXO11, BET1, PSME1, HLA-F, CFDP1, SGK1, TANK, MARCKSL1, HLA-B, PWWP3B, AIFM1, PLXNB2, ALDH3A2, NTS, KLK6, ELF2, LRCH2, ARHGEF2, SCG5, RASL12, PKDCC, TNFRSF9, N4BP2L2, PRICKLE2, LDB2, AUH, HLA-A, ZNF219, TMEM70, PEMT, CBLB, UROS, WDR33, ZNF22, EIF2A, NFKBIA, VPS26A, DBP, STX12, GSTO1, FOXO4, ZFP36, CCL2, LPAR1, ZNF189, USO1, CXXC5, TATDN3, SNAP23, AK3, GNS, PSPC1, MPI, UFM1, CTSC, ETS1, NFIX, CPVL, TRIM4, SLC30A5, HSD17B1, CLIC6, GMDS, MESP1, TSPAN8, TERF2, CAB39, GRN, RAMP1, TYRO3, CHMP4B, TXNIP, GLMP, CCNH, RPS23, GNAI3, PIP4K2A, CBR4, LIMS3, EFNB3, DERA, RESF1, AFTPH, TGIF1, FNBP1L, ZNF419, RGL1, ATP5MG, GNPDA1, CLDN1, PARP14, RAB33A, CPSF4, SUMF1, RNF216, ZNF616, CTH, LOXL4, DDR1, PAFAH2, CRABP2, KDM5B, SUCLG2, ANAPC11, MOXD1, BTBD2, PARP12, NFKB1, KLF10, MED20, HNRNPC, C1orf115, SERTAD3, ARL6IP5, BNIP3, LAMTOR1, HELZ2, ACOT13, COMT, L3MBTL3, BIN1, NFKBIE, BNIP3L, INF2, TMOD1, NGLY1, WLS, DOK5, ATP6V1E1, PDE4B, DHPS, DNAJC12, B9D1, JADE3, VHL, TMEM98, FKBP5, ATP6V0B, PROS1, PCMTD2, ZNF512, STX6, VASN, AMDHD2, IFI35, ANKHD1, LRATD2, ECI1, PLSCR3, NASP, SLC2A3, KMT5B, SPRY2, SKAP2, ATP6V1B2, TMEM100, DUSP3, TGFBI, IFT38, RGS20, RSRC2, UBL3, DCBLD2, PLD3, NSMCE1, STX8, SRSF7, COQ5, SERPINB6, DCP2, NCK1, STAP2, TJP1, CD63, SLC15A4, SMYD3, GPX4, ST6GAL1, PCNX4, CTXN1, IER3, TAP1, PJA1, ZNF322, KLHL5, ACOT4, CD24, C3orf38, GPBP1, PHF11, KLHDC8B, PIGY, FEZ2, NEK7, RAB3IL1, CETN2, CXCL8, FGGY, ZNF697, TRIM44, RPL23A, TMEM263, TAPBP, S100A11, TM4SF1, TNFAIP3, VPS26C, FIG4, DNAJB9, UBAP2L, IRF1, CDH6, RND3, VPS35, TMEM97, IGSF5, CFI, CSTB, CD59, PDXK, BHLHE40, TOM1, LUM, LARP6, HFE, CYBRD1, SCARB2, RAB8B, ATP9A, CLDN12, ZFP36L1, LITAF, BABAM2, AFAP1L2, BIRC3, FTL, EBF1, RLIG1, LAMTOR2, WBP4, PPP1R21, TIA1, WT1, MAP1LC3B, MARCKS, MTMR2, TSKU, GLB1, HIBADH, SECISBP2L, PSME2, LAGE3, ANKRD50, ATG5, EIF4A1, TRIB1, MCRIP1, PLAAT3, ACAA2, URI1, AP1S1, MYLK, C12orf76, COMMD10, ACP6, ERLIN2, RGS4, UQCR10, HSD17B14, KLF9, SNRK, PNKD, RASEF, PAM, PRKCA, ADGRL2, HKDC1, CPSF3, DUT, F2R, NFE2L2, SLC41A3, AMACR, GNG11, UBE2N, GOLPH3L, CITED4, TTC23, DEXI, PAPSS1, RPRD2, ZNF84, BTN3A2, DPYSL3, TUBAL3, KDM1A, FBH1, PRAME, MRPS33, IFI6, CMTR2, TMEM101, YES1, DCN, SQSTM1, XRCC5, PIERCE1, MDFIC, FCGRT, COMMD9, PPP1CB, ZNF571, AP1S2, SAV1, SDE2, ESYT2, PNMA1, QPRT, ITGB5, ARL8B, OXSM, ADH5, TENT5A, LIPT1, SDHAF2, UGDH, PPP1R15A, RBM47, CPE, ARLN, SPOPL, ZNF644, FNTA, ABHD17B, TLCD5, HERC6, ARHGAP24, PRXL2A, ACBD6, BTN3A3, BTNL8, LYPLAL1, ARHGAP28, TM7SF2, DYNLT1, TPD52L1, RPRD1A, APOE, PSAP, RBM4B, SNRPN, RFTN1, HCFC1R1, ZNF518B, ZMAT5, SPATS2, OSTC, RO60, MIDN, TULP4, ZSCAN31, ZNF706, C1orf54, SLC48A1, SSBP2, SDC4, NDRG1, NMB, CCDC32, PKN1, TMEM150A, AKR1C3, PPP1R3C, NUDT11, MGAT4B, PDE1A, TMEM38B, LACTB2, TRIM33, MVB12A, PCCA, VAT1, TFDP2, LAPTM4B, GPNMB, CA11, ARFIP1, VKORC1, HSPBAP1, FBXO31, ICE2

Column: Table1.CSV--geneSymbol
Caption: their gene expression profile with mock-transfected cells using Illumina microarrays. Our analysis shows that **1**  Click here for additional data file
Genes (1482): SS18L2, CPSF3, CAPN2, HLA-F, ZNF451, VHL, OBI1, SNRK, EEF2KMT, AFAP1L2, PPIP5K1, HECTD3, TNFRSF10B, SRPX, ME1, MRPS33, PLP1, HSPBAP1, OXSM, MIS18A, TRMT61A, NCOA4, GAMT, PCNX4, TFPI2, RGL1, MLLT11, CALR, TMEM52B, C3orf38, PAICS, ZNF322, DCBLD2, VKORC1, VPS35, ZNF286A, ZNF219, CPVL, ZNF695, WDR18, FTH1, UBQLN4, ADH5, CASP7, WEE1, TPST2, PEDS1-UBE2V1, C2orf69, LDB2, SMARCD3, TAMM41, G6PD, MPDZ, ACKR3, SAV1, TBL1X, ABCC5, ZRANB2, LSG1, MRPL50, PSMC3, GEMIN4, ACSL3, N4BP2L2, NUAK2, ZFYVE26, CD81, PMPCA, ZNF30, NCR3LG1, SMARCC1, HEYL, HELLS, NOP2, UCHL1, PAK2, TIMP1, HSPE1, EPHX4, C8orf58, SRRM2, RFTN1, PIP4K2A, BTAF1, HSPB3, ZSWIM8, AP1S2, SULF1, MT1X, CD63, GLS, PACS1, NFE2L2, QDPR, PALS1, IFTAP, ZNF518B, ZBTB34, NEU1, HGS, B4GALT5, SLC2A8, PHKB, MYH9, SYP, SPP1, MCM10, FGGY, GFPT1, MSMO1, ICE2, NPAS1, POLRMT, KCTD20, TMED10, BMAL1, GTF2H4, EHD1, ZNF571, MYL9, TAF1A, CBR4, VASN, ACTN4, PROSER2, FRMD8, TALDO1, FUT4, LASP1, B9D1, CYBRD1, KDM5B, IFI35, HPCAL1, ALKBH6, GJA1, PNKP, TENT5B, STK32B, MYOT, ALPL, RPP25, TLCD3A, GTF3C6, DAP3, HSD17B1, UTP18, IFI6, GCLM, VKORC1L1, FBH1, TAGLN, NSFL1C, PDXK, NEK6, MAP3K20, WDR37, FOSL1, SETMAR, CAST, ZNF706, ABHD4, PTPRR, RYBP, HNRNPC, DEF8, TM4SF1, GADD45A, NIBAN1, LSS, CHST7, PPFIA1, UBE2N, MCRIP1, ZNF22, BPHL, HABP4, ZNF91, HSPB8, DPM3, CIB2, EIF3C, PRAME, WDR33, ACTR1A, PPP1R21, NMB, SCIN, C12orf76, BMS1, PPT2, INTS1, UBASH3B, QPCT, PJA1, GLDC, DEXI, MT1A, TGIF1, MRS2, SLC39A8, TMEM101, AHCTF1, CSN3, SETD4, DERA, LBR, CAB39, WASHC1, ASXL1, ANKRD1, EMP1, FLNC, MTMR9, FKBP3, KIF1A, RFC4, RHOB, NAGPA, PFDN1, ZMAT5, MED16, THOC1, ACOT4, IL7R, CHUK, CPEB4, CFDP1, GABARAPL1, KRT8, MAP2K2, NUP50, PPP1R14C, EPS15, PPME1, UBE2F, JPH1, CHORDC1, LAMA5, TMEM88, DHRS1, PKN1, MOXD1, FLNB, RBM47, EHD4, DCP2, OSGIN1, PNO1, TMEM132A, LRATD2, CTNS, TOP1, MNS1, CDC42EP2, LRCH2, MCM7, HOXB4, ENO3, ATP5MC1, CD59, MVD, TNS3, SNRPN, CYP27B1, SRSF7, PDLIM7, GDI1, SUPT20H, EFNB3, TLE4, CHD7, MRPS6, RIOK2, EIF2B4, PALLD, SMARCC2, SMUG1, NPRL3, ACER3, TMEM263, MYO18A, PNKD, NPEPPS, CSTB, PDLIM3, RESF1, MGAT4B, PLS1, HLA-A, ENPEP, ABCF2, IDH1, MYADM, SLC25A22, SAT1, DLX1, STX6, RASD1, SLC1A3, MID1IP1, RBM25, ATP9A, MYL12B, CSDC2, DENR, TMEM256, SLC44A3, ZNF263, STK40, GMPPA, F2R, UQCRFS1, VCL, USP46, UGDH, CPA4, PLTP, SUMF1, GART, COBLL1, COMMD10, TRIM5, ATG5, CLIP1, ELF4, CRABP2, ACO1, MAP4K4, TMEM131, SPRING1, SPDYE8, MTFR1, EIF2A, AKIRIN1, HDDC2, EEF1A2, STK35, HOXC13, GPN3, CTTN, RCL1, CETN2, RBM4B, BLVRA, SPOPL, BCL2L2, KLK3, UQCC5, SDC4, ZC3HAV1, FTL, TBCA, KLK6, FOXRED2, RAB8B, UCP2, BNIP3, GPRC5A, ALDH3A2, RBM17, MED20, IFT38, TRNT1, APOE, BORA, CACNA1H, LAGE3, MTHFD1L, ABHD6, DDAH1, UBB, C1QTNF1, PELP1, LARS2, PKP2, TM7SF2, HSD11B1L, NEDD4, MTF1, BTN3A3, TUBAL3, AVPI1, NEMP1, RFLNB, NOP56, HSP90B1, ST6GAL1, B4GALNT4, ANKRD50, VEGFA, IER3, SPOUT1, FANCA, NGLY1, RNPEP, RAB3IL1, TFRC, PCDH7, RNF38, TTC1, CFI, BICD2, GRK2, ASGR1, EIF3B, OLR1, FCMR, LPAR1, NACC2, C17orf58, CLEC2D, SAFB, C3orf52, EIF4EBP2, TUSC2, QSOX2, AK3, JMJD7-PLA2G4B, MICA, ATXN7L3B, ARHGAP24, LIMCH1, MOK, ZNF195, ECHDC2, NFIX, CEP20, TSKU, PPARG, SH3KBP1, NCBP1, AP2A1, C1orf54, PSAP, ST7, MT1F, CNOT12, DNER, GRN, NSMCE1, MESP1, SDE2, NCK1, TPST1, UBA1, PAM, NRG4, COL3A1, DDX47, ESYT2, PPP1R15A, AFTPH, ZNF189, WBP4, CDH6, DHCR7, AIF1L, PPHLN1, SF3A3, COMMD9, KPNA6, TPM2, TMEM70, PIAS4, EXOSC2, SDHAF2, FBXO31, DGKD, WHAMM, PDE1A, GABPB1, CTNNA1, RBPMS2, RAB33A, PIERCE1, SND1, VCP, MFGE8, HSD17B12, NFIL3, ETS1, KCTD10, LDAH, GGH, FRAS1, PLXNB2, HMGB2, SETD3, TACC2, RPL36A, SLC7A1, CMIP, DNPEP, SATB2, FCGRT, APBA3, NKD2, ZNF680, FIG4, CASZ1, GUSB, CSTF3, LAMP1, NDUFA3, ERLIN2, CSRNP1, LYSMD2, RPS23, LPIN1, PAPSS1, SYS1, PRPS1, ADAM15, CCM2, USB1, PRKDC, BRD7, PUS7L, CEP63, ADARB1, TTC38, CIAO3, TSPAN8, LPP, CLDN1, DPAGT1, PDXP, BET1, LITAF, TERF2, VWA8, DDX41, CCDC167, DUSP5, MRI1, CDC37, ODC1, SQLE, PRDX2, PLEKHA2, BIN1, AMMECR1, CDC23, GLTP, ZNF559, GGPS1, CCNF, NES, SALL4, CBL, STARD3NL, CSRP2, DNM1L, HMGN2, CLIC6, PAMR1, ZNF234, TMEM205, NPY, TMEM97, KCNG1, NFX1, TMED5, LZIC, NQO2, RILPL1, NUFIP2, CSNK1G1, PREB, SIRPA, FAM86B1, SLC16A3, SHTN1, RNF8, DCN, STXBP6, ZKSCAN3, ACAD8, DKK1, ARHGAP28, PDE4B, OSTC, SCPEP1, RAMP1, GOLPH3L, UIMC1, AP3B1, ATP6V1E1, EXOC6, SYTL2, FNBP1L, YJU2B, NUP62, ETNK1, TLCD5, PLD3, ADGRL2, AP1M1, MANBA, USO1, COA1, RO60, HYOU1, GDAP1, KMT5B, PPAT, MRPS5, SEC24C, ZMIZ1, MTMR2, SUCLG2, CBLB, DYSF, HSPA14, SSR3, COL1A1, ANAPC11, R3HDM4, FDFT1, COL5A2, DCLRE1A, SHPK, MARCKSL1, TNPO1, NFKB1, CCDC126, ECI1, SERPINB6, PSMB10, FAM117B, TSPAN9, C12orf43, GGCT, FBXL18, SLC41A3, BLOC1S6, GCAT, SMCP, TMED4, MARCKS, HUWE1, IDE, PRXL2A, SPARC, ERRFI1, PRKCSH, TUBA4A, SMYD3, PACSIN2, CLCN6, KCTD5, TMEM100, LRPPRC, RPL23A, ALG6, DUT, PDLIM5, CPSF4, HMOX1, DHRS11, CCDC9B, PLSCR3, GXYLT1, NRDC, STX12, ALG9, BRIX1, SLC29A2, PI4KB, MAP1A, TTC4, UBL3, CRABP1, GNB1L, GATB, MRPL45, COL11A1, ZYX, FAM171A1, BTBD2, RRAGD, ITGB5, BIRC3, SLC9A1, PEMT, NASP, ZSCAN31, THEM6, UFM1, STX3, STAP2, GAK, C1orf115, JMJD8, M6PR, STAM, LIPG, CSPG4, SPATS2, GLB1, HPDL, TMEM245, TEX30, PSPC1, ARL4A, LAMTOR2, BAG2, SLFN11, DVL2, HTATIP2, IDI1, LRWD1, DAB2, SDF2L1, UPF2, TFB1M, RPS21, SMCO4, CDC14A, GNG11, NDUFC1, KLHDC8B, TMEM54, INSIG1, SLC25A17, PROS1, AP1M2, HSD17B14, YY1, RASL12, HSPD1, CBX6, PCCA, UBR4, MOCS1, ZNF239, TNFRSF21, ARPC1A, NFYC, EZR, CMTM7, NYNRIN, TATDN3, ATAD1, PRDX3, CLDN12, CTDSPL, CTPS1, COMT, RAPGEF1, NCS1, LIN28A, DGAT1, ACYP2, TAP1, AP1S1, ZC4H2, PRSS23, ACBD6, CREBZF, CPE, DDX10, ADISSP, L3MBTL3, SURF6, ITGA3, BABAM2, DRC9, EZH2, NRG1, KLHL22, CHMP4B, PTGS2, DYNLL1, ALDOA, ILRUN, SFT2D1, CLEC16A, EARS2, TPP1, ISCA2, AMY1C, GAB2, RAB2B, FXYD2, NHP2, PAFAH1B3, PPM1K, PTMS, GBE1, HSPA12A, CARD8, SERPINB7, HFE, RBL2, ARL8B, CDKN1A, SRRT, ARHGAP17, PARP12, SCO1, ASNSD1, KMT5A, NPLOC4, CCN1, MZT2A, ABLIM1, BANP, CENPB, CGN, ZNF419, DNAJC12, MDFIC, ACOX1, PCMTD2, MT1H, LDHB, COQ5, ARHGEF2, GMPPB, VMA21, SKAP2, HES6, CHCHD6, KLHL5, PFKFB4, CNOT1, CA2, ZFP36L1, RNF216, UBE2J1, NOMO1, PLEKHF1, F12, UROS, CXXC5, GPD1L, HMGCS1, PPA1, FABP3, TULP4, DDR1, SYNJ2BP, PASK, LIPT1, AKR1C3, NOS3, PFKP, ELF2, SH3PXD2A, PLPP3, STK4, RASSF9, LIMS3, YARS2, GTPBP4, PEPD, EPCAM, MCAT, MIDN, LRRN4, IGSF5, MRPL24, LACTB2, TYRO3, CIAO1, GSDME, VPS26A, RBM15, ZNF112, PCLO, CASP3, MT2A, AHR, TIPARP, NSDHL, SLC20A1, RRP9, DHX30, POLR3G, KATNAL1, UNKL, NIN, ATP6V0E2, PRMT6, LRSAM1, INTS4, SNAP23, SCG5, COL4A1, PRKCA, HLA-B, WDR81, MCFD2, RPRD1A, KIF13B, HEATR3, HIBADH, MGAT5, TRIB1, MRPL4, HERC6, BNIP3L, SCAF4, ELL2, PUDP, ATP11C, SLC3A2, CCDC6, C1QTNF5, TMEM126B, TMEM109, INTS6, MVB12A, MCM4, NKX3-1, HMMR, LAMA1, ZNF512, IRF1, ZNF655, RTCB, METTL22, FHOD1, SGK1, ST3GAL2, SORD, DNAJB9, PARP14, MAP7D1, NDUFA7, POR, CIPC, ATP6AP2, SF1, NSMCE4A, ZNF317, DHRS3, TRMT5, SECISBP2L, PIP5K1C, ARLN, SERTAD2, FASN, RPUSD4, LYPLAL1, PEX5, P2RX5, COL7A1, AARS1, OCRL, MICU1, JMJD6, TIA1, NSUN4, TGFBI, ZNF395, ELOVL6, ARGLU1, DCP1A, ZNF679, DYNLT1, CAPZB, INF2, GALK1, TLCD4, CRK, MTFMT, RNF214, AQR, MGLL, HOXC6, TENT5A, RASEF, HOXC8, LGALS8, EOGT, TRRAP, GPR183, PRRX1, ZNF697, CLINT1, HBEGF, THOC2, ANKRD34A, TMEM150A, ENO2, PFAS, BOLA3, G3BP1, PTCD1, MAP3K10, BLVRB, SEC23A, ZC3H12C, FBN2, UBAP2L, LPCAT4, SPX, TFPI, ISOC1, KHSRP, CCL2, TMEM38B, SVIL, NOTCH1, RPIA, NCOR2, DAAM2, TPD52L1, ATP6V0B, NRGN, ZFP36, LAPTM4B, CLIP4, VPS37C, GNPDA1, CDC40, MLKL, RAB6A, TOMM34, REPIN1, RPS19BP1, ACLY, MX1, DMKN, ABHD17B, ROMO1, GLRX5, SLC37A4, RIPOR1, SLC15A4, DHPS, CDV3, AUH, DUSP3, MAP1S, SIDT2, ACOT13, BCL6, RUSF1, PSMB8, MYLK, OXSR1, CNDP2, PSEN2, COL5A1, BHLHE40, SLC30A5, TRIM33, SNX27, FBXO11, PHF11, UBE2V2, CDCA7L, VGF, SLC25A10, KDM1A, CTSK, NEK7, LIMK2, TMEM145, GNA12, LARP6, ARL6IP5, ADAP1, APOL2, ENOSF1, RHBDF2, EPDR1, CCND1, CASP2, NAT14, TUFM, ATRN, DPP7, ZNF93, SEC23B, BCAT1, GPKOW, NT5DC3, PAXBP1, DDX19A, KANSL1, MAOA, ACIN1, LMAN1, TJP1, XRCC5, MYO1E, PIR, TRUB1, VRK3, CCDC32, GMDS, SLC25A19, LIMS1, RHOQ, RAD9A, UQCR10, MRPS30, NDUFAF4, GTPBP6, SNRNP70, CRELD2, HOOK2, CDK5RAP1, PXMP2, ACP6, WLS, PRICKLE2, PYCR1, TRIM4, ASIC1, MT1M, CLDN10, GLIPR2, MRM3, METTL13, DOK4, TJP2, S100A11, PRDM1, NDUFA2, ITPR1, MRPL2, ATP6V0A1, FAM120AOS, LUM, ATP6V1B2, CYSTM1, SLC35G2, MRPL37, PARL, FAM107B, MBNL1, CDS1, RAB3GAP1, HNRNPD, RND3, HELZ2, TPK1, PWWP3B, ZGPAT, LGMN, MAP4K2, MCOLN1, GET1, GPBP1, GPR180, NFKBIA, NCLN, INAVA, GLYR1, MITD1, CDIN1, TRIM44, LRP11, ACAA2, THAP12, TNFRSF9, TRABD, CDCA4, PLPBP, PAFAH2, GCN1, AMDHD2, RGS20, PRAG1, PDLIM1, HNRNPU, AHCY, ZNF84, BCCIP, CPNE8, RRP1, MAP2K3, GPNMB, FEZ2, TANK, NICN1, ZSCAN16, OTUB1, ZNF714, HS6ST2, RBBP8, ZNF138, DSC2, CHFR, ACADVL, RNF10, WASHC2C, TNC, PRCP, TFDP2, ACACA, TXNRD1, GATAD2A, MYNN, LAMC1, CTXN1, GCNT2, SDHD, MAP1LC3B, ZNF593, ZNF45, SSBP2, MPI, CTSA, PEX19, NUAK1, CPOX, ZNF92, STX8, CITED4, SLC9A2, DPYSL3, UBE4B, NELFCD, TOM1, TNFAIP3, SPRY2, CLCN7, PER2, DNAAF5, BTN3A2, NEURL4, DHCR24, YES1, DBT, EBF1, CFL2, SEC23IP, NSMAF, LZTR1, ATP6V1C1, GNPAT, RRAS, KIF21A, FKBP5, IPPK, PLD6, MTMR10, IL27RA, CMTR2, PDIA6, AKAP12, USP53, SPOCD1, NDUFAF3, PHLDB1, RIOK1, PKP4, LHFPL2, POM121C, PTCD2, CTH, GLRX, PNMA1, CXCL8, SFRP1, DOK5, VAT1, SPNS1, NDRG1, TRIM39, PLAAT3, RRP7A, NPPB, UPP1, MAFG, BLCAP, RAP1GAP2, OPTN, SLC11A2, ANKMY2, HCFC1R1, CYB5A, ALDH1A2, AIFM1, SP140, ZNF721, AARS2, WTAP, DBP, SERTAD3, E2F6, CNN2, MALSU1, RGS4, SNURF, ARF4, HKDC1, FHL2, CD24, TMEM69, RNGTT, APAF1, RPRD2, SPDL1, WT1, ZNF227, PCBP2, ANKHD1, ATP5MG, SLC2A3, ELOA, KLF9, PLXNA1, MT1G, FASTKD3, PNRC2, DDB1, FOXO4, ALG13, ERAL1, MYPOP, PIGY, IPO5, TAPBP, SLC7A5, GSTO1, CILK1, GLMP, ABCB6, URI1, KCTD3, FAM234B, BOK, CA11, FAHD1, HDAC7, SNX5, DROSHA, HK2, MKRN2, DTD2, NTS, NUP43, METTL4, USF2, SYTL4, FBXO17, PPP1R3C, PNMA8A, AP3D1, MPP2, THOC7, CCNH, RAI14, WRAP53, HSD17B4, EGFR, RAP1GAP, VEGFC, COL1A2, SLX4, PLCE1, PKDCC, TXNIP, SC5D, RIMKLA, WBP2, GNS, ATF3, TMEM131L, PREP, DHRS9, SEC14L1, NFKBIE, CUEDC1, BCL9L, BTNL8, PTPDC1, ARK2N, SRSF6, COPS7A, ANXA2, LRP8, NME2, TFAM, FOXK1, SH3GL2, BABAM1, COL4A2, NME1, TBC1D16, RPUSD3, PPP1CB, ARFIP1, AMACR, CALML4, HEXA, SLC33A2, DCBLD1, JADE3, EIF4A1, KLF10, NIBAN2, RCN1, BHMT2, DCX, MICB, ST6GALNAC4, VTI1B, IGF2R, JUND, RRAS2, TRAPPC3, TAF1C, PSME1, PKM, PTGER4, SQSTM1, MSLN, LOXL4, CFAP298, LIN28B, CTSC, ALDH5A1, SAFB2, SLC48A1, PRR13, YBX3, PTPRF, STMN3, PTP4A2, VPS26C, ABTB3, GNAI3, SLC25A23, PSME2, EEF2K, GLRX3, FNTA, CATSPERZ, SCD, UAP1, KCNK5, HES4, UVRAG, ZNF644, KATNB1, TRAP1, COL16A1, CDK5RAP2, B4GALT3, GPX4, QPRT, PMP22, GSTP1, AHCYL1, SMS, RSRC2, MYOF, TMOD1, TRIOBP, RNF115, SYNPO2L, SCARB2, RLIG1, THUMPD2, LAMTOR1, ZNG1E, PISD, GLCE, SNRPC, NFXL1, PROSER1, YOD1, IL15, EPRS1, TMEM98, SSBP1, NUDT11, ATP5F1D, TTC23, MT1E, ZNF616, SPCS3, RSAD1

Column: fgene-06-00233.nxml--Gene_symbol
Caption: et al., 2002 reveals that more than one-half of the 77 genes contain an SP**1**  miR-23a Target Genes Relevant to HOS DifferentiationCAB39CLDN12DCBLD2FAM46AGJA1IRF1MARCKSRAB8BTNFAIP3UBL3
Genes (10): MARCKS, RAB8B, DCBLD2, IRF1, TENT5A, GJA1, CLDN12, UBL3, CAB39, TNFAIP3
